Paper: PMC10952154
Source: Rummagene, which extracts columns of genes from supplementary tables. Genes are given as human symbols even where the study used another organism, and not in the table's order.

Column: TJP-601-3647.nxml-Table_1-Primer_name
Genes (32): EGLN3, SOD2, SFTPD, SCNN1A, AQP4, NRF1, AQP2, PCYT1A, ABCA3, HMOX1, HIF3A, SOD1, CAT, ATP1A1, ENO4, ACTB, NR3C1, AQP1, NR3C2, FOXA1, EIF2AK3, ERN1, HSD11B2, ATF6, YWHAZ, SFTPB, NOX4, TTF1, SP1, TFAM, HSD11B1, SFTPC

Column: TJP-601-3647.nxml-Table_2-Unnamed_0
Genes (30): NR3C1, PCYT1A, NRF1, SFTPC, HMOX1, EIF2AK3, FOXA1, EGLN3, CAT, SOD1, TTF1, SFTPD, ATF6, AQP2, SP1, NR3C2, ATP1A1, SFTPB, HSD11B2, TFAM, SOD2, AQP4, ABCA3, NOX4, ERN1, HSD11B1, AQP1, ENO4, HIF3A, SCNN1A
